Gene lists read by software from the paper's tables and supplementary files (Rummagene). Names were converted to human gene symbols, whatever the organism studied; row order is not kept.

Genes (20): ADARB1, ALKBH3, ALKBH5, CFL1, CPSF4, ENPEP, FTO, IGF2BP1, IGF2BP3, METTL14, NSUN5, NSUN6, NUDT21, PUS7, RBM15, WTAP, YTHDC1, YTHDF1, YTHDF2, YTHDF3
Column: 40364_2025_Article_794.nxml-Table_1-Modification_type

Paper: PMC12145623
